Source: Rummagene, which extracts columns of genes from supplementary tables. Genes are given as human symbols even where the study used another organism, and not in the table's order.

Genes (5): MT-ATP6, MT-CO3, MT-CYB, MT-ND4, MT-ND6
Column: 1471-2350-14-73.nxml--Gene
Caption: Four nonsynonymous polymorphisms found in the patients were considered rare (Table **4**)  Rare mtDNA variants discovered in 79 patients with epilepsyMTATP6MTCO3MTND6MTCYBMTND4

Paper: PMC3726289
